Paper: PMC4264562
Source: Rummagene, which extracts columns of genes from supplementary tables. Genes are given as human symbols even where the study used another organism, and not in the table's order.

Column: mmc4.xlsx-SUPPLEMENTAL_TABLE_3-GENE
Caption: of expression along the A/P axis segregated into these two cell populations (Figure 1E; **Table S3**)  Table S3. RNA-Seq Data of A/P-Related Genes, Related to Figure 1
Genes (65): NRG1, HOXA5, HOXC4, HOXB1, COL26A1, LHX1, DLX1, IRX3, HOXD3, HOXD8, IRX2, PITX1, HOXD4, HOXC9, SIX3, HOXD11, HOXB3, GBX2, ALX1, LHX6, HOXA10, HOXB2, IRX1, LHX2, EN2, HOXA4, HOXB5, PRRX2, HOXA2, HOXB9, PAX6, DLX2, PRRX1, MSX1, EN1, HOXC8, HOXA9, HOXC10, PAX2, PITX2, PAX8, HOXD9, HOXA3, HOXB7, HOXA11, MSX2, LMX1A, LHX8, POU3F1, LHX9, HOXD1, FOXG1, HIPK2, HOXC5, HOXB13, FGF8, HOXB8, HOXB6, LMX1B, HOXA1, PAX5, HOXB4, PAX3, HOXC6, OTX2

Column: mmc3.xlsx-SUPPLEMENTAL_TABLE_2-GENE
Caption: such as SP5, LEF1, and AXIN2 were elevated in the GFP+ population (Figure 1D; **Table S2**)  Table S2. RNA-Seq Data of WNT Pathway Components, Related to Figure 1
Genes (46): WNT7A, WNT6, RSPO3, WIF1, WNT16, FRZB, WNT8A, FZD10, SFRP4, WNT3, WNT5A, ROR2, FZD9, LEF1, FZD8, SFRP1, FZD3, WNT7B, FZD4, FZD6, SP5, FZD5, WNT5B, WNT2B, AXIN2, WNT9A, WNT9B, FZD1, RSPO4, WNT3A, FZD2, AXIN1, TCF7, DKK3, WNT11, WNT10A, ROR1, WNT10B, WNT4, SFRP5, RSPO2, DKK1, DKK2, RSPO1, SFRP2, FZD7
